Paper: PMC12339328
Source: Rummagene, which extracts columns of genes from supplementary tables. Genes are given as human symbols even where the study used another organism, and not in the table's order.

Column: fendo-16-1474808.nxml-Table_1-Gene_name
Genes (10): ALOX15, TTR, CYP19A1, HMGCR, NR3C1, ALOX12, ESR2, IGF1R, ESR1, CALM1

Column: fendo-16-1474808.nxml-Table_3-120Gene
Genes (5): NLRP3, SLC22A6, XDH, SLC22A8, SLC2A9
